Gene lists read by software from the paper's tables and supplementary files (Rummagene). Names were converted to human gene symbols, whatever the organism studied; row order is not kept.

Genes (11): ADIPOQ, ALPL, BMP2, CEBPA, FABP4, GPNMB, HPRT1, PLIN2, PPARG, RUNX2, SPP1
Column: biomedicines-11-00031.nxml--Symbol
Caption: (Hercules, CA, USA) MasterMix and the primers (Sigma-Aldrich, St. Louis, MO, USA) showed in **Table 1**  Primers used for RT-qPCRALPLSPP1GPNMBRUNX2BMP2FABP4CEBPAPLIN2ADIPOQPPARGHPRT

Paper: PMC9855576
